Gene lists read by software from the paper's tables and supplementary files (Rummagene). Names were converted to human gene symbols, whatever the organism studied; row order is not kept.

Genes (21): ARID1A, CCND1, CDKN1A, CDKN2A, CREBBP, EP300, ERBB2, ERCC2, FAT1, FBXW7, FGFR3, KDM6A, KMT2D, KRAS, MGA, PIK3CG, RBM10, STAG2, TERT, TP53, TSC1
Column: v1.xml-Table_2-Gene

Paper: PMC6007852
